Paper: PMC6390566
Gene lists read by software from the paper's tables and supplementary files (Rummagene). Names were converted to human gene symbols, whatever the organism studied; row order is not kept.

Column: 13023_2019_Article_1025.nxml--Gene
Caption: AchEI are the drugs most frequently given to CMS patients (Table **5**)  Effectiveness of drug treatment in the 32 CMS subtypesPre-synapticSLC5A7CHATSLC18A3SNAP25VAMP1SYB1SYT2MUNC13–1SynapticCOLQLAMB2LAMA5COL13A1Post-synapticCHRNA1CHRNB1CHRNDCHRNECHRNGFCCMSSCCMSDOK7MUSKMYO9AAGRNLRP4PREPLSCN4ARAPSNPLEC1SLC25A1Glycosilation defectGFPT1GMPPBALG2ALG14DPAGT1
Genes (30): AGRN, ALG14, ALG2, CHAT, CHRNA1, CHRNB1, CHRND, CHRNE, CHRNG, COL13A1, COLQ, DOK7, DPAGT1, GFPT1, GMPPB, LAMA5, LAMB2, LRP4, MUSK, MYO9A, PKNOX1, PLEC, RAPSN, SCN4A, SLC18A3, SLC25A1, SLC5A7, SNAP25, SYT2, VAMP1

Column: 13023_2019_Article_1025.nxml--CMS_subtype
Genes (30): AGRN, ALG14, ALG2, CHAT, CHRNA1, CHRNB1, CHRND, CHRNE, CHRNG, COL13A1, COLQ, DOK7, DPAGT1, GFPT1, GMPPB, LAMA5, LAMB2, LRP4, MUSK, MYO9A, PLEC, PREPL, RAPSN, SCN4A, SLC18A3, SLC25A1, SLC5A7, SNAP25, SYT2, VAMP1
